Paper: PMC12150023
Gene lists read by software from the paper's tables and supplementary files (Rummagene). Names were converted to human gene symbols, whatever the organism studied; row order is not kept.

Column: dyaf075_supplementary_data.docx-2-ID
Genes (6): C2, C3, C4A, C5, C6, C7
